Source: Rummagene, which extracts columns of genes from supplementary tables. Genes are given as human symbols even where the study used another organism, and not in the table's order.

Genes (28): ACKR2 ARHGEF15 ATP5PF C2 C3 C4A C5 C6 C7 CD80 DIO2 DIO3 ELSPBP1 ENPP3 F10 F11 F12 F2 F3 F5 F7 F8 F9 MAB21L3 NDUFA2 NDUFA5 NDUFA6 UBA7
Column: peerj-05-3009-s001.xlsx-Zones_A_B-Pool
Caption: 1.2 individuals per fyke net from 2011 to 2014, respectively for each year; see **Supplemental Information 1**  Fish abundances per year and zone.Abundances of fish species at each study year and zone. Each row indicates numbers of individuals within a given fykenet  Click here for additional data file

Genes (31): ACKR2 ARHGEF15 ATP5PF C12orf57 C2 C3 C4A C5 C6 C7 C9 CD80 DIO2 DIO3 ELSPBP1 ENPP3 F10 F11 F12 F2 F3 F5 F7 F8 F9 MAB21L3 NDUFA2 NDUFA5 NDUFA6 PLEKHM1 UBA7
Column: peerj-05-3009-s001.xlsx-Distance_and_F-Q-Unnamed_2

Paper: PMC5333551
